Paper: PMC9886283 (part 234 of 238)
Gene lists read by software from the paper's tables and supplementary files (Rummagene). Names were converted to human gene symbols, whatever the organism studied; row order is not kept.

Column: Table1.XLSX-target_module_dn_symbol-Unnamed_214
Caption: Click here for additional data file
Genes (2496): AAK1 AARS1 AARSD1 ABCA3 ABCA7 ABCB6 ABCD1 ABCD2 ABCD4 ABCF1 ABCF3 ABHD10 ABHD5 ABI3BP ACACA ACAP1 ACAT1 ACAT2 ACBD3 ACBD4 ACE ACIN1 ACKR3 ACKR4 ACOT8 ACOT9 ACP6 ACTG2 ACTR1B ACYP2 ADA ADAM15 ADAM28 ADAM30 ADAMTS2 ADAMTS6 ADAMTS9 ADAMTSL4 ADARB2 ADCY9 ADD1 ADD3 ADGRA2 ADGRA3 ADGRE2 ADGRG2 ADGRL2 ADH5 ADI1 ADIPOR2 ADISSP ADK ADM ADM2 ADORA1 ADPRH ADSL AEN AFG3L2 AFTPH AGFG1 AGGF1 AGK AGO1 AGT AIMP2 AIRIM AJAP1 AK1 AK2 AKAP11 AKAP12 AKAP5 AKAP9 AKIRIN1 AKR1B1 AKR1B10 AKR7A2 AKR7A3 ALAS1 ALCAM ALDH18A1 ALDH1A3 ALDH3A1 ALDH3A2 ALDH3B1 ALDH6A1 ALG6 ALG8 ALOXE3 ALPK1 AMD1 AMMECR1 AMPD1 ANAPC1 ANAPC15 ANAPC2 ANAPC5 ANGPTL2 ANK3 ANKH ANKMY1 ANKRD28 ANKS1A ANO2 ANP32A ANP32B ANXA10 ANXA2 ANXA5 ANXA7 AP1S2 AP2A2 AP2S1 AP3B1 AP3D1 AP3M2 AP4E1 AP4S1 APBA2 APBB3 APEH APEX1 APOBEC2 APOL2 APOL3 APOLD1 APOM APOO APRT AREL1 ARF5 ARFGAP2 ARFIP1 ARFIP2 ARG2 ARHGAP11A ARHGAP24 ARHGEF28 ARHGEF5 ARK2N ARL15 ARL2BP ARL4C ARMCX1 ARMCX3 ARMCX4 ARPC1A ARPC1B ARPC4 ARPC5L ARPP21 ARSA ARSB ARSF ART4 ASAP1 ASB7 ASCC3 ASF1B ASH2L ASPN ASPSCR1 ASS1 ASTN2 ATAD3A ATAT1 ATF1 ATF6 ATG101 ATG2A ATIC ATN1 ATOSB ATOX1 ATP11B ATP13A1 ATP13A2 ATP13A3 ATP1A1 ATP1B1 ATP2B1 ATP5F1D ATP5F1E ATP5MC1 ATP5MC2 ATP5PD ATP5PF ATP6V0A1 ATP6V0B ATP6V0E1 ATP6V1D ATP7A AUNIP AUP1 AURKA AVEN AVL9 AZI2 B2M B3GNT3 B4GAT1 BAG5 BAG6 BAMBI BANF1 BASP1 BATF3 BAZ2B BBOX1 BBS7 BBS9 BCKDK BCL2A1 BCL2L2 BCL3 BCL7B BCLAF1 BCORL1 BCS1L BDH2 BEX4 BFSP1 BGN BID BIN3 BIRC5 BLCAP BLMH BLNK BLTP2 BLVRA BMP2K BMP5 BNC1 BNIP3L BOP1 BPGM BPHL BRAP BRCA1 BRCA2 BRCC3 BRD2 BRD8 BRPF1 BSDC1 BST1 BUB1 BUB3 BUD23 C11orf24 C11orf68 C14orf93 C19orf53 C1GALT1C1 C1QA C1QB C1QTNF1 C1RL C1orf21 C21orf91 C4BPB C6orf62 C8orf33 C9orf78 CAB39 CACNA1C CACNA1D CACNA1H CACNG2 CAD CALCOCO1 CALCOCO2 CALD1 CALY CAMK1D CAMK2N1 CAMKMT CAMKV CAMSAP2 CANT1 CANX CAP1 CAPG CAPN11 CAPN15 CAPN2 CAPN5 CAPRIN1 CARHSP1 CASC3 CASKIN2 CASP10 CASP5 CASP8 CASP9 CASS4 CAST CBFA2T2 CBFB CBR1 CBX3 CBX5 CBX6 CBX7 CBX8 CC2D1A CCDC15 CCDC181 CCDC22 CCDC59 CCDC68 CCDC85B CCDC88A CCL4 CCN1 CCN2 CCN4 CCNB1 CCNB1IP1 CCND1 CCND3 CCNH CCNJL CCNL2 CCR4 CCT3 CCT4 CCT5 CCT6A CCT7 CCT8 CD151 CD160 CD164 CD19 CD1D CD209 CD27 CD28 CD2AP CD320 CD36 CD44 CD52 CD6 CD81 CD8A CDC123 CDC14B CDC20 CDC23 CDC25A CDC27 CDC34 CDC50A CDCA3 CDCA8 CDH16 CDH2 CDH20 CDH8 CDK1 CDK12 CDK20 CDK2AP1 CDK4 CDK5 CDK5RAP3 CDKL1 CDKN1A CDKN1C CDKN3 CDON CDR2 CDT1 CEBPA CEBPB CEND1 CENPA CENPN CENPQ CENPU CEP112 CEP295 CEP55 CEP97 CERS4 CETP CFAP20 CFAP46 CFAP69 CGREF1 CGRRF1 CHAC1 CHAD CHCHD7 CHD5 CHD7 CHERP CHGB CHIC2 CHKB CHML CHMP1B CHMP4A CHMP6 CHORDC1 CHPT1 CHST12 CHST15 CHST3 CHSY1 CIAPIN1 CINP CISH CKLF CLASP2 CLCA2 CLCN6 CLDN18 CLDN5 CLIC4 CLIP3 CLMN CLN8 CLOCK CLPB CLTA CLTC CLU CMC2 CNGA1 CNIH1 CNIH4 CNNM2 CNNM4 CNOT7 CNP CNR2 CNTRL COA3 COASY COBL COG2 COL1A2 COL3A1 COL4A1 COL5A3 COL8A2 COL9A1 COLGALT1 COMMD4 COMMD9 COPB2 COPS3 COPS7B COPS8 COPZ1 COQ2 COQ3 COQ9 CORO1B COX10 COX11 COX17 COX6A1 COX6B1 COX6C COX8A CPA3 CPED1 CPLX2 CPPED1 CPTP CRABP2 CRCP CRELD1 CRISP2 CRKL CRY2 CRYL1 CRYZ CSDC2 CSE1L CSF1R CSF2 CSNK2A2 CSRP1 CST3 CST6 CSTB CTDNEP1 CTH CTNNBL1 CTNND1 CTR9 CTSB CTSC CTSD CTSL CTSS CUEDC2 CUL2 CUTA CUX1 CUX2 CXCL10 CXCL9 CYB5A CYB5R1 CYB5R4 CYC1 CYCS CYFIP2 CYP20A1 CYP27A1 CYP46A1 CYP4F11 CYP51A1 CYTH2 CYTIP CZIB DACT1 DAGLA DALRD3 DAP DAP3 DAPK2 DAPP1 DAZAP1 DBNDD1 DBR1 DBT DCAF10 DCAF11 DCAF16 DCAF4 DCAF6 DCLRE1A DCTD DCTN6 DCUN1D2 DDIT4 DDX1 DDX18 DDX25 DDX39A DDX3Y DDX46 DDX50 DDX56 DEDD DEFB1 DEGS1 DEK DELE1 DEPP1 DERL1 DES DFFA DFFB DGCR2 DGKG DHCR7 DHX40 DHX57 DIAPH2 DIDO1 DIMT1 DIP2C DIPK2B DIXDC1 DLAT DLC1 DLD DLG3 DLGAP5 DLL3 DMAC2 DMAC2L DNAAF5 DNAH17 DNAJA1 DNAJA3 DNAJB1 DNAJB5 DNAJB9 DNAJC8 DNAJC9 DNAL4 DNM1L DNMT3B DNPEP DOC2A DOCK1 DOCK5 DOK5 DPH2 DPM2 DPY19L1 DPYSL2 DRC11 DRC3 DRG2 DSC1 DSCC1 DSG3 DTL DTYMK DUOX2 DUS4L DUSP14 DUSP3 DYNC2I1 DYNLT1 DYRK4 DYSF E4F1 EBAG9 EBP ECI1 ECI2 ECT2 EDEM2 EDEM3 EDN1 EDNRA EEA1 EFCAB14 EFCC1 EFEMP1 EFHD2 EFNA4 EFNB1 EFNB2 EFNB3 EFR3B EGFL6 EGLN3 EGR2 EGR3 EGR4 EHMT2 EIF1 EIF2S1 EIF3B EIF3F EIF3I EIF3M EIF4A1 EIF4EBP1 EIF4ENIF1 EIF4G2 EIF5 EIF5A EIF5A2 ELAVL2 ELF1 ELF4 ELK1 ELMO1 ELMO3 EMC7 EMILIN1 EML1 ENDOG ENOX2 ENPEP ENTPD1 ENTREP2 ENTREP3 EP400 EPB41L2 EPB41L4A EPB41L5 EPHA5 EPM2A ERBB2 ERCC6L ERLIN2 ERO1A ESPL1 ESRP1 ESRRA ESYT1 ETF1 ETFA ETFB ETHE1 ETV5 ETV7 EVI5 EWSR1 EXOC5 EXOSC9 EXT1 EYA1 EZH1 EZH2 F12 FA2H FADD FADS3 FAHD2A FAM120A FAM131B FAM162A FAM168B FAM216A FARP1 FAS FASTK FASTKD5 FBL FBLN5 FBXL12 FBXL14 FBXL4 FBXL5 FBXL7 FBXO38 FBXO41 FBXO42 FBXO5 FBXO7 FBXW11 FCGBP FDFT1 FDXR FEM1B FEZF2 FGD2 FGF12 FGF13 FGF14 FGF5 FGGY FH FHL1 FHL5 FIBP FICD FIG4 FILIP1L FIS1 FJX1 FKBP10 FKBP2 FKBP3 FKRP FLNA FLNB FLOT1 FLOT2 FLT1 FMO3 FMO4 FMR1 FN1 FNBP1 FOSB FPGT FSTL1 FSTL3 FUT3 FUT9 FZD1 FZD6 G3BP1 G6PC3 GABRA1 GABRD GABRG3 GABRP GAD2 GAK GAL GALE GALNT1 GALNT2 GANAB GAPDH GAR1 GAS2L1 GATD3 GCC1 GCKR GCNT1 GDE1 GDF15 GDPD3 GEMIN2 GFPT1 GIMAP4 GINS1 GINS2 GINS3 GJA1 GJA5 GJC1 GLB1 GLB1L GLMN GLOD4 GLRX GLRX3 GLT8D2 GLUD2 GLYR1 GMEB1 GMFB GMFG GNA13 GNA14 GNB2 GNE GNG12 GNL3 GNLY GNPDA1 GNRH1 GOLGA3 GOLPH3L GORASP2 GPALPP1 GPATCH2L GPBP1L1 GPD1 GPLD1 GPM6B GPR132 GPR137B GPR157 GPR161 GPR162 GPR4 GPR85 GPRC5A GPS1 GPX2 GRAMD1B GRAP GRIA3 GRIA4 GRIN2C GRK3 GRK5 GRSF1 GRWD1 GSDMB GSS GSTA1 GSTA3 GSTM3 GSTO1 GTF2E1 GTF3A GTF3C1 GTF3C3 GTPBP8 GYG2 GYS1 GZMH H1-10 H1-3 H2AC6 H2AZ1 H2BC11 H2BC21 H3-3B HACD1 HACD2 HACD3 HADHA HAL HAND2 HAPLN1 HAPLN2 HARS1 HAUS4 HBS1L HCFC1 HCN2 HDAC1 HDDC2 HDGF HDGFL3 HEATR3 HEG1 HEMK1 HEPH HGS HIC1 HIF1AN HIGD2A HIKESHI HILPDA HINT1 HLA-DQB2 HLCS HLTF HMGB2 HMGN2 HMMR HNRNPA2B1 HNRNPA3 HNRNPD HNRNPDL HNRNPH3 HNRNPR HNRNPUL1 HOOK1 HOXA11 HOXA2 HOXA3 HOXC13 HOXC8 HOXD3 HOXD9 HPF1 HPN HPR HPRT1 HPS4 HRK HS2ST1 HS3ST2 HS6ST1 HSBP1 HSD17B10 HSD17B11 HSD17B12 HSD17B14 HSD17B3 HSP90AA1 HSP90B1 HSPA14 HSPA5 HSPA8 HSPB1 HSPB3 HSPE1 HSPH1 HUS1 IARS1 IARS2 ICAM3 ICMT ICOSLG IER3 IFFO1 IFNAR1 IFRD2 IFT70A IFT74 IGF2R IGFBP4 IGFBP6 IGSF6 IGSF9B IKBKB IKZF3 IL10 IL12RB2 IL16 IL17RC IL1A IL1B IL1R1 IL1R2 IL33 IL36R IL36RN IL6 IL6ST ILF3 ILK ILRUN IMP3 IMPA2 IMPDH1 IMPDH2 INA INF2 INPP1 INPP5K INSIG2 INSL3 INTS12 INTS3 IP6K1 IPO13 IPO5 IQSEC2 IRAK1 IREB2 IRF1 IRF4 IRF6 ISOC1 ISOC2 ITGA1 ITGA2 ITGA3 ITGAE ITGAM ITGAX ITGB1BP2 ITGB2 ITGB3BP ITGB5 ITGB6 ITGBL1 ITIH2 ITPA ITSN1 IVD JADE3 JAG1 JAG2 JCAD JMJD6 JPT1 JUN JUND JUP KANK1 KATNIP KBTBD4 KCNAB1 KCND1 KCNH6 KCNIP2 KCNJ2 KCNJ3 KCNJ4 KCNJ6 KCNJ9 KCNK2 KCNMA1 KCNMB1 KCNMB2 KCNMB3 KCNMB4 KCTD13 KCTD5 KDELR1 KDELR2 KDELR3 KDM2A KDM4B KDM5C KDM6A KDM6B KHSRP KIDINS220 KIF15 KIF17 KIF18B KIF20A KIF20B KIF21B KIF23 KIF2A KIF4A KIFC1 KLHDC10 KLHL12 KLHL4 KLK10 KLK11 KLK13 KLK6 KLRB1 KLRG1 KMT2A KMT5B KNL1 KNOP1 KNTC1 KPNA3 KPNA6 KRAS KRI1 KRT10 KRT18 KRT31 KRT5 KRT7 KTN1 L3MBTL1 LAG3 LAIR1 LAMB4 LAMC1 LANCL1 LANCL2 LAP3 LARP4 LARS2 LASP1 LATS1 LAX1 LBR LCAT LCK LCMT1 LDHA LDLRAD4 LDLRAP1 LEF1 LETM1 LGALS4 LGR5 LHFPL6 LHX2 LHX6 LIG1 LILRB5 LIN7B LIPE LMCD1 LMNB1 LMNB2 LMO4 LPAR1 LPAR3 LPCAT3 LRCH4 LRFN3 LRP10 LRP1B LRP2BP LRP3 LRPAP1 LRRC32 LRRC41 LRRC49 LRRK1 LRRN2 LRRTM4 LSAMP LSM1 LSM2 LSM3 LSM4 LSM5 LSM7 LSM8 LSR LST1 LTBP3 LUZP2 LY6G6C LY6H LY9 LY96 LZTR1 MACF1 MACROD1 MAD2L1 MAGED1 MAGEL2 MAK16 MALL MAN1C1 MANBA MAP2K2 MAP2K3 MAP3K13 MAP3K4 MAP3K6 MAP3K7CL MAP4 MAP7 MAPK10 MAPK13 MAPK3 MAPK7 MAPK8 MAPK8IP2 MAPKAP1 MAPKBP1 MAPRE3 MARCKSL1 MARK1 MAST2 MAT2A MAZ MBD2 MBNL1 MBTD1 MCF2 MCF2L MCFD2 MCM3 MCM7 MCPH1 MED16 MED27 MED6 MED8 MEGF6 MEGF8 MELK MEST MET METAP1 METTL13 MFAP3 MFGE8 MFN2 MFNG MGAT4B MGMT MGST2 MGST3 MICU1 MID2 MIF MINAR1 MIOS MIS18BP1 MKKS MKLN1 MKRN2 MLEC MLLT11 MLST8 MLX MMD MME MMP15 MMP24 MMP27 MMP28 MMRN2 MNDA MNT MOCS1 MON1B MOSPD2 MOSPD3 MPC1 MPI MPPE1 MPV17 MPZL1 MRM3 MRPL12 MRPL16 MRPL20 MRPL23 MRPL46 MRPL49 MRPS16 MRPS18A MRPS2 MRPS30 MRPS34 MSH3 MSH6 MSL1 MSMO1 MSN MSRB2 MT2A MTA1 MTCH1 MTCH2 MTDH MTERF3 MTHFD1 MTHFD2 MTIF2 MTMR2 MTMR4 MTMR9 MTPAP MTSS1 MTUS2 MXD4 MXRA5 MXRA7 MYC MYCBP MYDGF MYF5 MYH7B MYL6B MYLK3 MYO15B MYO16 MYO19 MYO1F MYO7A MYOZ1 MYOZ2 MYT1 MZT2A N4BP3 NAA15 NAA35 NAAA NAALADL1 NACAD NAE1 NALF2 NAPA NAT1 NBN NBR1 NCAPD2 NCAPG2 NCAPH NCBP1 NCF4 NCOA6 NDC1 NDC80 NDN NDRG4 NDUFA1 NDUFA3 NDUFA9 NDUFAF1 NDUFAF3 NDUFB1 NDUFB2 NDUFB5 NDUFC1 NDUFS2 NDUFS3 NDUFS8 NDUFV1 NDUFV2 NECAB3 NEIL1 NEK11 NEK2 NEK4 NELFB NEMP1 NENF NET1 NETO2 NEU3 NEUROD2 NFATC4 NFIL3 NGDN NHLH1 NHLRC2 NHP2 NIN NIP7 NIPSNAP1 NIPSNAP2 NIT1 NIT2 NLE1 NLRP1 NME5 NNT NOC2L NOCT NOD1 NOL3 NOL9 NOLC1 NOP16 NOP56 NOTCH1 NOTCH2 NPAS3 NPAT NPC1 NPDC1 NPLOC4 NPRL2 NQO1 NQO2 NR0B2 NRBF2 NRDC NRDE2 NRF1 NRGN NRIP2 NRP2 NRSN2 NSD2 NSL1 NSMF NTHL1 NTSR2 NUCKS1 NUCLEOLIN NUDC NUDT1 NUDT13 NUDT18 NUFIP1 NUMB NUP107 NUP188 NUP205 NUP42 NUP54 NUP62 NUP85 NUP93 NUPR1 NXPH4 NXT1 OAZ1 ODC1 OGFOD2 OLA1 OLFML1 OLFML2A OPCML OR12D2 OR12D3 ORAI3 ORMDL2 OSBPL1A OSBPL3 OSGIN1 OSGIN2 OXA1L OXLD1 OXR1 P2RX1 P3H2 P4HB PACC1 PACS1 PAFAH1B3 PAICS PAK1IP1 PAK3 PAK4 PALLD PALS1 PANK3 PARD6A PARP1 PARP2 PARP6 PARVB PATJ PAXBP1 PAXIP1 PBK PBXIP1 PCBD1 PCDH12 PCDH7 PCDH9 PCDHB11 PCLAF PCLO PCM1 PCMT1 PCNA PCNX2 PCP4 PCYOX1L PCYT1A PCYT1B PCYT2 PDCD10 PDCD1LG2 PDE6B PDE6D PDE7B PDGFRA PDGFRB PDHA1 PDIA4 PDK1 PDK3 PDLIM5 PDLIM7 PDS5A PDSS1 PEA15 PEBP1 PEG10 PEMT PEPD PEX10 PEX11B PEX14 PEX19 PEX3 PFAS PFKFB1 PFKL PFN1 PGAM1 PGAP1 PGAP2 PGAP4 PGF PGM1 PGM5 PGPEP1 PGRMC1 PHB1 PHF11 PHF20 PHF20L1 PHF3 PHF7 PHLPP1 PI4KA PICALM PIGC PIGZ PIK3C2B PIK3C2G PIKFYVE PIM1 PIN1 PIN4 PIP4K2B PIP5K1C PIR PITPNA PITPNM1 PITRM1 PKIA PKIG PKM PKN1 PKNOX1 PLA2G4A PLA2G6 PLAAT3 PLAT PLAUR PLCL1 PLCXD1 PLD2 PLEK PLEK2 PLEKHO1 PLEKHO2 PLOD3 PLPP3 PLSCR4 PMP2 PMPCA PMS1 PNKP PNN PNO1 PNOC PNP PNPLA6 POFUT1 POGK POGZ POLA2 POLD1 POLD4 POLE POLQ POLR2B POLR2C POLR2D POLR2G POLR2I POLR3K POLRMT POMP POP1 POP5 POR PPA1 PPAT PPFIA2 PPIB PPIC PPID PPIE PPIH PPM1E PPM1G PPME1 PPP1CA PPP1R12A PPP1R13L PPP1R2 PPP1R37 PPP1R9A PPP2CB PPP2R1B PPP2R3C PPP2R5A PPP2R5B PPP2R5C PPP2R5E PPRC1 PQBP1 PRAMEF10 PRC1 PRDM1 PRDM2 PRDX1 PRDX3 PRDX6 PREP PRIM1 PRIM2 PRKAA1 PRKAB1 PRKAB2 PRKAG1 PRKAR1B PRKAR2A PRKCG PRKCI PRKCSH PRKCZ PRMT1 PRMT3 PRMT5 PRODH2 PRORP PROZ PRPF18 PRPF19 PRPF38B PRRC1 PRRC2B PRRX2 PRSS21 PRSS23 PRSS53 PSAT1 PSEN2 PSKH1 PSMA1 PSMA4 PSMA5 PSMA7 PSMB1 PSMB10 PSMB3 PSMB5 PSMB6 PSMB8 PSMC1 PSMC3 PSMD10 PSMD12 PSMD14 PSMD3 PSMD6 PSMD7 PSMD8 PSMD9 PSME2 PSME4 PSMG1 PSMG2 PSPH PSRC1 PTCD2 PTDSS1 PTER PTGDS PTGER2 PTGES PTGES2 PTGES3 PTH1R PTK2 PTMA PTMS PTOV1 PTP4A2 PTPN1 PTPN12 PTPN7 PTPRA PTPRF PTPRO PTPRU PTTG1 PUF60 PUM2 PUM3 PUS1 PUS7 PUS7L PVR PYGB RAB11FIP2 RAB15 RAB17 RAB1B RAB22A RAB5A RAB5IF RAB6B RABEP1 RAC2 RACGAP1 RAD17 RAD21 RAD51 RAD51B RAD51D RAD54L RAD9A RAI14 RALA RALB RAMP1 RAN RANBP3 RAP1B RAP2C RARA RARG RARRES1 RASL10A RASSF1 RASSF8 RB1 RBBP4 RBBP6 RBL1 RBM14 RBM22 RBM25 RBM34 RBM42 RCAN1 RCN1 RCN2 RCOR1 RDH11 REPIN1 RER1 REST RETREG3 REV1 RFC2 RFC3 RFC5 RFK RFTN1 RFX3 RFXANK RGCC RGS6 RGS7 RHCE RHEB RHOA RHOBTB1 RHOC RHOQ RHOT1 RIBC2 RIC3 RIMS1 RIPOR2 RIT1 RITA1 RMI1 RNASEH1 RNASEH2A RNF11 RNF121 RNF122 RNF125 RNF144A RNF19A RNGTT RNMT RNPEP RNPEPL1 ROCK1 ROCK2 ROGDI ROR1 RP2 RPA1 RPA3 RPIA RPL11 RPL12 RPL13 RPL13A RPL14 RPL18 RPL19 RPL22 RPL24 RPL26 RPL27 RPL30 RPL32 RPL35A RPL36AL RPL37 RPL37A RPL4 RPL41 RPL6 RPL7A RPLP0 RPLP1 RPN1 RPP30 RPP38 RPRM RPS12 RPS13 RPS14 RPS15A RPS17 RPS21 RPS23 RPS27 RPS27L RPS29 RPS3 RPS4X RPS4Y1 RPS6 RPS6KA1 RPS6KA6 RPS7 RRAGA RRAS RRAS2 RRM1 RRP15 RRP1B RRS1 RTCB RTF2 RTRAF RUNX1 RUSC2 RUVBL1 RWDD2A RXRA RXYLT1 S100A10 S100A11 S100A4 S100A6 S100A8 S100B SACS SAE1 SAP130 SAP30 SAP30BP SAR1A SARAF SARDH SAXO6 SAYSD1 SBSPON SC5D SCAND1 SCCPDH SCGB1D2 SCML2 SCN1B SCN7A SCNN1D SCP2 SCRN1 SCYL2 SDAD1 SDC1 SDC3 SDHB SDHC SDHD SEC11A SEC13 SEC14L5 SEC24A SEC24C SEC31A SEC31B SEC61A1 SEC61A2 SEC61B SELP SEMA3B SEMA3C SEMA3F SEMA4D SEMA6C SENP6 SEPHS1 SERBP1 SERPINA5 SERPINB13 SERPINB5 SERPINB7 SERPINE2 SERPINF1 SERTAD3 SETDB1 SETMAR SF1 SF3B3 SFPQ SFXN3 SGCE SGK2 SGSM3 SH3BGRL SH3BGRL3 SH3BP2 SH3GL1 SHCBP1 SHMT1 SHOC2 SHROOM2 SIAH1 SIGLEC9 SIPA1L3 SIRT1 SIRT2 SIRT5 SIT1 SIVA1 SKAP2 SKIC2 SKIC8 SKP1 SLAMF8 SLC10A3 SLC12A7 SLC19A2 SLC1A4 SLC20A1 SLC20A2 SLC24A1 SLC24A2 SLC24A3 SLC25A11 SLC25A12 SLC25A15 SLC25A20 SLC25A32 SLC25A38 SLC25A4 SLC25A5 SLC26A6 SLC27A3 SLC27A5 SLC28A3 SLC29A1 SLC29A2 SLC2A11 SLC2A4RG SLC30A5 SLC30A9 SLC34A2 SLC35B1 SLC36A1 SLC39A4 SLC39A8 SLC41A3 SLC47A1 SLC4A1AP SLC4A2 SLC4A7 SLC52A1 SLC61A1 SLC68A1 SLC75A1 SLC8A2 SLC9A2 SLC9A5 SLC9A7 SLIRP SLIT1 SLIT2 SLITRK2 SLK SMAD2 SMAD5 SMAD7 SMAD9 SMARCB1 SMARCC1 SMARCE1 SMC4 SMCHD1 SMG5 SMG8 SMPX SMS SMYD2 SNAP29 SNAPC1 SNAPC3 SNAPC5 SNF8 SNRK SNRNP200 SNRNP25 SNRNP40 SNRNP70 SNRPA1 SNRPD3 SNRPE SNRPF SNRPG SNRPN SNUPN SNW1 SNX1 SNX11 SNX24 SNX27 SNX6 SOAT1 SOCS7 SOD1 SON SORBS1 SORBS3 SORCS3 SOS1 SOX4 SP110 SPA17 SPAG6 SPARC SPATS2L SPC25 SPCS1 SPDL1 SPG11 SPOCK3 SPON2 SPR SPSB3 SPTAN1 SPTB SPTBN1 SPTBN4 SPTLC1 SPTLC2 SRCAP SRF SRGAP3 SRI SRM SRPRA SRPRB SRPX SRRM1 SRSF1 SRSF3 SRSF7 SS18L2 SSBP1 SSBP3 SSNA1 SSPN SSRP1 SST SSX7 ST3GAL5 ST6GALNAC2 ST8SIA3 STAC STARD5 STARD7 STEEP1 STK17B STK38L STMN3 STOML2 STRN STS STX10 STX1A STX4 STXBP2 STXBP5L STYK1 SUB1 SUCLG1 SUPT20H SUPT5H SUPV3L1 SUSD4 SUSD5 SUV39H1 SUZ12 SV2B SYK SYNC SYNCRIP SYNGR2 SYNPO SYT13 SYT5 SZT2 TAC1 TACC3 TACO1 TACSTD2 TAF4 TAOK2 TAPBP TAPBPL TARBP1 TARS1 TARS2 TAS2R16 TASOR TATDN2 TBC1D12 TBC1D17 TBC1D2B TBC1D30 TBC1D4 TBC1D5 TBC1D8B TBCB TBCE TBKBP1 TBL1X TBL1XR1 TBL2 TBPL1 TBX5 TBX6 TCEA2 TCEAL2 TCERG1 TCF12 TCF21 TCF3 TCF7L1 TCIRG1 TCN1 TDP1 TDRKH TECR TEDC2 TEF TEFM TEKT2 TENT4A TEP1 TES TESK2 TEX10 TEX261 TFAP2A TFAP2C TFB1M TFB2M TFDP1 TFG TFIP11 TFR2 TGFBR2 TGM2 TGOLN2 THAP10 THBS3 THEMIS2 THOC2 THOC5 THOC7 THRA THYN1 TIAL1 TIMCC TIMM13 TIMM17A TIMM17B TIMM22 TIMM23 TIMM44 TIMM9 TINF2 TIPIN TK1 TKT TLE5 TLN2 TLR2 TM9SF2 TMED10 TMED3 TMED5 TMEM106C TMEM11 TMEM120B TMEM127 TMEM14A TMEM151B TMEM158 TMEM160 TMEM185B TMEM222 TMEM248 TMEM260 TMEM35A TMEM50A TMEM59 TMEM74B TMEM97 TMOD2 TMX1 TMX4 TNFAIP1 TNFAIP6 TNFRSF10B TNFRSF14 TNFRSF21 TNFRSF25 TNFSF14 TNNI3 TNNT3 TOB1 TOM1 TOMM70 TOP2B TOPBP1 TOR1B TOR3A TOX3 TP53 TP53AIP1 TP63 TPD52L1 TPM1 TPP2 TPSB2 TRABD TRAPPC6A TREX2 TRIAP1 TRIB1 TRIM13 TRIM2 TRIM24 TRIM28 TRIM3 TRIM32 TRIM45 TRIM5 TRIM52 TRIM62 TRIP11 TRIP13 TRIP6 TRMT112 TRO TRPC4 TRPC6 TRPM1 TRPV2 TRRAP TSC2 TSEN2 TSEN34 TSFM TSKU TSLIG2 TSLIG3A TSNAX TSPAN13 TSPAN2 TSPAN3 TSPAN9 TSR2 TST TTC28 TTC31 TTK TTLL1 TTLL7 TUBA1A TUBA1B TUBA8 TUBB TUBB2A TUBB4B TUBB6 TUBG2 TUBGCP2 TUT4 TUT7 TWF2 TWSG1 TXNL4A TXNRD1 TYMS TYW2 U2AF2 U2SURP UAP1 UBA3 UBA52 UBA6 UBAP1 UBAP2 UBAP2L UBE2A UBE2C UBE2D3 UBE2D4 UBE2I UBE2K UBE2L3 UBE2N UBE2S UBE3C UBFD1 UBIAD1 UBXN1 UBXN4 UCHL1 UCKL1 UFL1 UFM1 UFSP2 UGDH UGGT2 UGT8 ULK2 UMPS UNC119B UNC13A UNC45A UNC5B UNC5C UNG UPB1 UPK1A UQCC1 UQCR10 UQCRC1 UQCRFS1 UQCRQ UROS USF2 USP1 USP10 USP11 USP19 USP22 USP24 USP48 USP49 USP6NL USP7 USP8 UTP20 UTP3 UTP6 VAMP5 VAPB VARS1 VAT1 VBP1 VCPIP1 VDAC1 VDR VKORC1 VLDLR VOPP1 VPS13A VPS26A VPS28 VPS37B VPS54 VSNL1 VTI1B WASHC5 WDR1 WDR44 WDR6 WDR77 WDTC1 WHR1 WIPF1 WNT5A WNT6 WRAP53 WRN WSB1 WTAP WWP1 XKR8 XPA XPNPEP3 XPO7 XRCC1 XRCC5 XYLT2 YES1 YIF1A YIPF1 YIPF2 YIPF6 YPEL5 YTHDF1 YTHDF2 YWHAE ZBED2 ZBED4 ZBTB11 ZBTB16 ZBTB3 ZBTB32 ZBTB48 ZC3H12A ZC3H3 ZC3HAV1 ZCCHC14 ZDHHC13 ZDHHC18 ZFAND3 ZFP2 ZFP36 ZFP36L1 ZFP36L2 ZFP69B ZFPL1 ZKSCAN5 ZMAT3 ZMYM3 ZMYM4 ZNF106 ZNF107 ZNF142 ZNF146 ZNF154 ZNF189 ZNF195 ZNF207 ZNF211 ZNF215 ZNF219 ZNF234 ZNF24 ZNF248 ZNF250 ZNF267 ZNF281 ZNF32 ZNF343 ZNF350 ZNF365 ZNF440 ZNF442 ZNF510 ZNF536 ZNF571 ZNF606 ZNF609 ZNF623 ZNF652 ZNF672 ZNF688 ZNF750 ZNF768 ZNF79 ZNF821 ZNF839 ZNHIT1 ZNHIT2 ZNHIT3 ZPR1 ZSCAN31 ZSWIM1 ZWILCH ZWINT
